Paper: PMC11354364
Gene lists read by software from the paper's tables and supplementary files (Rummagene). Names were converted to human gene symbols, whatever the organism studied; row order is not kept.

Column: ijms-25-08874.nxml-Table_1-Compound_No
Genes (6): C7 C2 C5 C3 C6 C4A
